Gene lists read by software from the paper's tables and supplementary files (Rummagene). Names were converted to human gene symbols, whatever the organism studied; row order is not kept.

Genes (6): ACKR1, CD34, CD36, KDR, LAMB1, MADCAM1
Column: jamanetwopen-e2634883-s001.pdf-0-Unnamed_1

Paper: PMC13595177
